Paper: PMC10560259
Gene lists read by software from the paper's tables and supplementary files (Rummagene). Names were converted to human gene symbols, whatever the organism studied; row order is not kept.

Column: 41467_2023_41852_MOESM7_ESM.xlsx-Sheet1-Supplementary_Table_3_The_list_of_potential_URI-binding_proteins_in_HEK-293_cells_transfected_with_His-URI_plasmid_Samples_were_measured_by_LC-MS
Caption: Since URI is not an E**3**  Supplementary Data 3
Genes (234): AARS1, ACLY, ACTB, ACTC1, ACTN1, ACTN4, AGL, ALB, ALDH18A1, ALDOA, ALDOC, AMOT, ANP32A, ANP32B, ANXA5, ANXA6, AP1B1, AP2B1, API5, ATIC, ATP1A1, ATP2A2, ATP5F1A, ATP5F1B, CALR, CAND1, CANX, CCT2, CCT3, CCT4, CCT5, CCT6A, CCT7, CCT8, CKB, CLTC, COPA, CS, CSE1L, CTPS1, DARS1, DDB1, DDX17, DDX21, DDX39B, DDX3X, DDX46, DDX5, DHX15, DHX9, EEF1A1, EEF1D, EEF1G, EEF2, EFTUD2, EIF3A, EIF3B, EIF3C, EIF3L, EIF4A1, EIF4A3, EIF4B, EIF4G1, ENO1, EPRS1, EZR, FARSB, FASN, FKBP4, FUBP1, FUS, G3BP1, GANAB, GAPDH, GART, GDI2, GMPS, GPI, HADHA, HNRNPA1, HNRNPA2B1, HNRNPA3, HNRNPC, HNRNPD, HNRNPH1, HNRNPK, HNRNPL, HNRNPM, HNRNPR, HNRNPU, HSD17B4, HSP90AA1, HSP90AB1, HSP90B1, HSPA1A, HSPA4, HSPA4L, HSPA5, HSPA8, HSPA9, HSPD1, HSPH1, HYOU1, IARS1, IGF2BP1, ILF2, ILF3, IMMT, IMPDH2, IPO5, IPO7, IPO9, IQGAP1, KHSRP, KPNA2, KPNB1, KRT1, KRT10, KRT2, KRT6B, KRT9, LARP1, LARS1, LDHA, LDHB, LMNB1, LMNB2, LRPPRC, LUC7L3, MAP4, MARCKS, MATR3, MCM2, MCM3, MCM5, MCM6, MCM7, MDH2, MTHFD1, MYBBP1A, MYH9, NACA, NAP1L1, NASP, NCAPD2, NONO, NPEPPS, NPM1, NUCLEOLIN, PABPC1, PABPC4, PARP1, PCBP1, PDCD6IP, PDIA3, PDIA4, PDIA6, PGK1, PHB1, PHB2, PHGDH, PKM, PLS3, PPP2R1A, PRDX6, PRKCSH, PSMD1, PSMD2, PTBP1, PYGL, RANGAP1, RARS1, RBBP4, RBBP7, RBM14, RBMX, RDX, RPL4, RPL5, RPL6, RPL7A, RPLP0, RPN1, RPN2, RPS3, RPS6, RPSA, RRM1, RUVBL1, RUVBL2, SERBP1, SF3A1, SF3B1, SF3B2, SF3B3, SFPQ, SMC2, SND1, SSRP1, STIP1, SUPT16H, SYNCRIP, TARS1, TCP1, TKT, TMPO, TNPO1, TOP2A, TPI1, TRAP1, TRIM28, TTLL12, TUBA1A, TUBA1B, TUBB, TUBB3, TUBB4B, TUFM, UBA1, UBA2, URI1, VCL, VCP, VIM, VPS35, XPO1, XRCC5, XRCC6, YARS1, YBX1, YWHAB, YWHAE, YWHAQ, YWHAZ

Column: 41467_2023_41852_MOESM7_ESM.xlsx-Sheet1-Unnamed_1
Caption: Since URI is not an E**3**  Supplementary Data 3
Genes (263): AARS1, ABCE1, ACAT2, ACLY, ACSL4, ACTC1, ACTG1, ACTN1, ACTN4, AGT, AHCY, AKR1C1, AKR1C2, AKR1C3, ALB, ALDH18A1, ALDH1A1, ALDH1B1, ALDH4A1, ALDOA, ALDOC, ANPEP, ANXA4, ANXA5, ANXA6, AP1B1, AP1G1, AP2B1, ATIC, ATP1A1, ATP5F1A, ATP5F1B, ATP6V1A, CALR, CAND1, CANX, CAP1, CAT, CCT2, CCT3, CCT4, CCT6A, CCT7, CCT8, CES1, CKAP4, CKB, CLIC1, CLTC, COPA, COPB1, COPB2, COPG1, CS, CSE1L, CTNNB1, DARS1, DDB1, DDX17, DDX39A, DDX39B, DDX3X, DDX5, DHRS2, DHX15, DHX9, DPYSL2, EEF1A1, EEF1D, EEF1G, EEF2, EFTUD2, EIF3A, EIF3B, EIF3L, EIF4A1, EIF4B, EML4, ENO1, EPRS1, EZR, FASN, FDXR, FH, FKBP4, FSCN1, FUBP1, FUS, G3BP1, G6PD, GANAB, GAPDH, GDI2, GFPT1, GLUD1, GOT2, GPI, GPT2, GSPT2, HADHA, HDLBP, HMGCS1, HNRNPA1, HNRNPA2B1, HNRNPA3, HNRNPD, HNRNPH1, HNRNPK, HNRNPM, HNRNPR, HNRNPU, HSD17B4, HSP90AA1, HSP90AB1, HSP90B1, HSPA1A, HSPA4, HSPA5, HSPA8, HSPA9, HSPD1, HSPH1, HYOU1, IARS1, IDH1, IGF2BP1, IGF2BP3, ILF2, ILF3, IMMT, IMPDH2, IPO4, IPO5, IPO7, IPO9, IQGAP1, KHSRP, KIF5B, KPNA2, KPNB1, KRT1, KRT10, KRT18, KRT19, KRT2, KRT6A, KRT8, KRT9, LAMP1, LDHA, LMNA, LMNB1, LONP1, LRPPRC, MAP4, MATR3, MCM3, MDH1, MDH2, MOGS, MTHFD1, NAP1L1, NAP1L4, NASP, NOMO1, NONO, NPEPPS, NPM1, NUCLEOLIN, P4HB, PABPC1, PABPC4, PAICS, PCBP1, PCK2, PDIA3, PDIA4, PDIA6, PGAM1, PGD, PGK1, PHB1, PHB2, PKM, PLIN3, PLS3, POR, PPP2R1A, PRKCSH, PSMA5, PSMC1, PSMD1, PSMD2, PSME1, PSME2, PTBP1, PYGB, RACK1, RBBP4, RBM39, RPAP3, RPL4, RPL6, RPL7A, RPLP0, RPN1, RPN2, RPS3, RPS6, RRBP1, SEC23A, SEC31A, SERBP1, SERPINH1, SF3B1, SF3B3, SFPQ, SHMT2, SLC25A13, SLC2A1, SLC3A2, SND1, SRP68, SSB, STAT1, STAU1, STIP1, SYNCRIP, TARS1, TCP1, TFRC, TJP2, TKFC, TKT, TMPO, TPI1, TRAP1, TRIM28, TUBA1B, TUBA1C, TUBAL3, TUBB, TUBB3, TUBB4B, TUFM, UBA1, UGDH, UGGT1, URI1, VARS1, VCL, VCP, VIL1, VPS35, XPO1, XPO5, XRCC5, XRCC6, YBX1, YWHAB, YWHAE, YWHAQ, YWHAZ

Column: 41467_2023_41852_MOESM7_ESM.xlsx-Sheet1-Unnamed_2
Caption: Since URI is not an E**3**  Supplementary Data 3
Genes (305): AARS1, ABCD3, ABCE1, ABCF1, ACAT1, ACLY, ACTC1, ACTG1, ACTN1, ACTN4, AGL, AGPS, AGT, AHCY, ALB, ALDH18A1, ALDH1A1, ALDH2, ALDOA, ALDOC, ANXA2, ANXA5, AP1B1, AP1G1, AP2B1, API5, ASNS, ASS1, ATIC, ATP1A1, ATP2A2, ATP5F1A, ATP5F1B, ATP6V1A, BAG6, CALR, CAND1, CANX, CAP1, CARS1, CBS, CCT2, CCT3, CCT4, CCT5, CCT6A, CCT7, CCT8, CKAP4, CKB, CLTC, COPA, COPB1, COPB2, COPG1, CPD, CPNE1, CPS1, CRYZ, CSE1L, CTNNA1, CTNNB1, CTNND1, CTPS1, DARS1, DDB1, DDX1, DDX17, DDX21, DDX3X, DDX5, DHX15, DHX9, DLAT, DNM1L, EEF1A1, EEF1B2, EEF1D, EEF1G, EEF2, EFTUD2, EGFR, EIF2S2, EIF3A, EIF3B, EIF3C, EIF3F, EIF3L, EIF4A1, EIF4B, EIF4G1, EIF5B, ENO1, EPB41L2, EPRS1, ESYT1, ETF1, EZR, FARSA, FARSB, FASN, FGA, FH, FKBP4, FUBP1, FUS, G3BP1, GANAB, GAPDH, GART, GDI2, GLUD1, GMPS, GOT1, GPI, HADHA, HDLBP, HNRNPA1, HNRNPA2B1, HNRNPD, HNRNPF, HNRNPH1, HNRNPK, HNRNPM, HNRNPU, HSD17B4, HSP90AA1, HSP90AB1, HSP90B1, HSPA1A, HSPA4, HSPA4L, HSPA5, HSPA8, HSPA9, HSPD1, HSPH1, HYOU1, IARS1, IDH1, IGF2BP1, IGF2BP2, IGF2BP3, ILF3, IMMT, IMPDH2, IPO4, IPO5, IPO7, IPO9, IQGAP1, KHSRP, KPNA2, KPNB1, KRT1, KRT10, KRT18, KRT2, KRT8, KRT9, LARP1, LARS1, LDHA, LMNA, LMNB1, LONP1, LRPPRC, LTA4H, MAGEA10, MAGEA4, MARCKS, MATR3, MCM2, MCM3, MCM6, MCM7, MDH2, MOGS, MSN, MTHFD1, MYBBP1A, MYH9, NAP1L1, NAP1L4, NARS1, NOMO3, NONO, NPEPPS, NPM1, NSF, NT5C2, NUCLEOLIN, NUP155, OAT, OLA1, P4HB, PABPC1, PABPC4, PARP1, PCBP1, PCBP2, PDCD6IP, PDIA3, PDIA4, PDIA6, PFAS, PGAM1, PGD, PGK1, PGM3, PHB1, PHB2, PHGDH, PKM, PLIN3, PLS1, PLS3, POR, PPA1, PPP2R1A, PRDX6, PRKCSH, PSAT1, PSMA5, PSMC1, PSMD1, PSMD12, PSMD2, PSMD3, PTBP1, RARS1, RDX, RPL3, RPL4, RPL5, RPL6, RPL7A, RPLP0, RPN1, RPN2, RPS3, RPS3A, RPS6, RPSA, RRBP1, SEC23A, SEC23B, SEC24C, SEC31A, SEC63, SEPTIN7, SERBP1, SF3B1, SF3B3, SFPQ, SLC1A5, SLC25A13, SLC25A3, SLC2A3, SLC3A2, SND1, SQOR, SRP72, SSB, STAT1, STIP1, SYNCRIP, TARS1, TCP1, TFRC, TKT, TMPO, TPI1, TPM3, TPM4, TRAP1, TRIM28, TTLL12, TUBA1B, TUBA1C, TUBAL3, TUBB, TUBB4B, TUFM, UBA1, UBA2, UGDH, UPF1, USO1, USP14, VARS1, VCL, VCP, VIM, VPS35, XPO1, XPO5, XRCC5, XRCC6, YARS1, YBX1, YWHAB, YWHAE, YWHAZ, ZMPSTE24

Column: 41467_2023_41852_MOESM7_ESM.xlsx-Sheet1-Unnamed_3
Caption: Since URI is not an E**3**  Supplementary Data 3
Genes (230): AARS1, ABCE1, ABCF1, ACLY, ACO2, ACTB, ACTN4, AGL, AIFM1, ALB, ALDH18A1, AMOT, ANXA6, AP1B1, AP2A1, AP2B1, AP3D1, ATIC, ATP1A1, ATP2A2, ATP6V1A, CAD, CAND1, CANX, CCT3, CHD4, CKAP4, CKAP5, CLTC, COPA, COPB1, COPB2, COPG1, CSE1L, CSTF3, CTPS1, CUL1, CUL4B, CYFIP1, CYFIP2, DDB1, DDX1, DDX17, DDX21, DDX3X, DDX46, DDX5, DHX15, DHX30, DHX9, DIS3, DLAT, DNMT1, DYNC1H1, EEF1A1, EEF2, EFTUD2, EIF3A, EIF3B, EIF3C, EIF4G1, EIF5B, ELAC2, EPB41L2, EPRS1, EZR, FARSB, FASN, FLNA, FLNB, FUBP1, FUS, GANAB, GART, GCN1, GMPS, GSPT1, GSPT2, GTF2I, HADHA, HDLBP, HEATR1, HK1, HNRNPK, HNRNPM, HNRNPR, HNRNPU, HSD17B4, HSP90AA1, HSP90AB1, HSP90B1, HSPA1A, HSPA4, HSPA4L, HSPA5, HSPA8, HSPA9, HSPD1, HSPH1, HYOU1, IARS1, IARS2, IGF2BP1, ILF3, IMMT, IPO4, IPO5, IPO7, IPO9, IQGAP1, KHSRP, KIF11, KIF5B, KPNB1, KRT1, KRT9, LARP1, LARS1, LCP1, LMNA, LMNB1, LMNB2, LONP1, LRPPRC, LTA4H, MAP4, MARCKS, MATR3, MCM2, MCM3, MCM4, MCM5, MCM6, MCM7, MSH2, MSN, MTHFD1, MTREX, MYBBP1A, MYH10, MYH9, NAA15, NASP, NCAPD2, NCAPG, NPEPPS, NPM1, NSF, NSUN2, NUCLEOLIN, NUP155, NUP205, PABPC1, PABPC4, PARP1, PDCD6IP, PDIA4, PFAS, PFKL, PKM, PLS3, POLR2B, PREP, PRKDC, PRPF8, PSMD1, PSMD2, PYGB, PYGL, RANGAP1, RARS1, RBM12, RBM39, RDX, RNPEP, RPA1, RPN1, RRM1, SDHA, SEC23A, SEC31A, SF1, SF3A1, SF3B1, SF3B3, SFPQ, SLC1A5, SLC3A2, SMARCC1, SMC1A, SMC2, SMC3, SMC4, SND1, SNRNP200, SPTAN1, SPTBN1, SRP72, SRRM2, SUPT16H, SYMPK, SYNCRIP, TARS1, TKT, TLN1, TNPO1, TPR, TRAP1, TRIM28, TTLL12, TUBA1B, TUBB, U2SURP, UBA1, UBA2, UBAP2L, UPF1, URI1, USO1, USP5, USP9X, VARS1, VCL, VCP, VPS35, XPO1, XPO5, XPOT, XRCC5, XRCC6

Column: 41467_2023_41852_MOESM7_ESM.xlsx-Sheet1-Unnamed_4
Caption: Since URI is not an E**3**  Supplementary Data 3
Genes (234): AARS1, ABCE1, ABCF1, ACLY, ACO2, ACTB, ACTN1, ACTN4, AGL, AIFM1, ALB, ALDH18A1, ANXA6, AP2B1, ATIC, ATP1A1, ATP2A2, ATP2B1, ATP6V1A, CAD, CAND1, CANX, CCT3, CCT4, CCT5, CCT7, CCT8, CHD4, CKAP4, CKAP5, CLTC, COPA, COPB1, COPB2, COPG1, CSE1L, CTPS1, CUL4B, DCTN1, DDB1, DDX1, DDX17, DDX3X, DDX46, DDX5, DHX15, DHX30, DHX9, DLAT, DYNC1H1, EEF1A1, EEF2, EFTUD2, EIF3A, EIF3B, EIF3C, EIF3L, EIF4B, EIF4G1, EIF5B, EPB41L2, EPRS1, EWSR1, EZR, FARSB, FASN, FKBP4, FLNA, FLNB, FUBP1, G3BP1, GANAB, GART, GCN1, GMPS, GTF2I, HADHA, HCFC1, HK1, HNRNPK, HNRNPL, HNRNPM, HNRNPR, HNRNPU, HSP90AA1, HSP90AB1, HSP90B1, HSPA1A, HSPA4, HSPA4L, HSPA5, HSPA8, HSPA9, HSPD1, HSPH1, HYOU1, IARS1, IARS2, IGF2BP1, IGF2BP3, ILF3, IMMT, IPO4, IPO5, IPO7, IPO9, IQGAP1, KHSRP, KIF5B, KPNB1, KRT1, KRT10, KRT2, KRT9, KTN1, LARP1, LARS1, LCP1, LETM1, LMNA, LMNB1, LMNB2, LRPPRC, LTA4H, MAP4, MARCKS, MATR3, MCM2, MCM3, MCM4, MCM5, MCM6, MCM7, MSN, MTHFD1, MTHFD1L, MTREX, MYBBP1A, MYH10, MYH9, NAA15, NARS1, NASP, NCAPD2, NEDD1, NPEPPS, NPM1, NSUN2, NUCLEOLIN, NUP155, NUP205, NUP93, PABPC1, PABPC4, PARP1, PDCD6IP, PDIA4, PFAS, PFKL, PHGDH, PKM, PLS3, PPP2R1A, PREP, PRKCSH, PRKDC, PRMT5, PRPF8, PSMD1, PSMD2, PTBP1, PYGL, RANGAP1, RARS1, RBM12, RBM25, RBM39, RDX, RNPEP, RPA1, RPN1, RPN2, RRM1, RSL1D1, SEC23A, SF3A1, SF3B1, SF3B2, SF3B3, SFPQ, SLC25A13, SLC3A2, SMC1A, SMC2, SMC3, SMC4, SND1, SNRNP200, SPTAN1, SPTBN1, SRP72, SRRM1, SUPT16H, SYNCRIP, TARS1, TCOF1, THRAP3, TKT, TLN1, TNPO1, TPR, TRAP1, TRIM28, TTLL12, TUBA1B, TUBB, U2AF2, UBA1, UBA2, UBA6, UBAP2L, UPF1, URI1, USO1, USP7, VARS1, VCL, VCP, VPS35, XPO1, XPO5, XPOT, XRCC5, XRCC6

Column: 41467_2023_41852_MOESM5_ESM.xlsx-Sheet1-Supplementary_Table_1_The_RNA-seq_data_of_HepG2-shURI_and_HepG2-Ctrl_cells
Caption: (RNA-seq) analysis to characterize the URI-dependent transcriptomic alteration. We found that a total of **1**  Supplementary Data 1
Genes (1174): AAK1, ABCA1, ABCA10, ABCA13, ABCB1, ABLIM3, ABO, ACER3, ACKR3, ACSL5, ACSM3, ACSS1, ACTL8, ADAM10, ADAM22, ADAM9, ADAMTS8, ADAT3, ADGRB2, ADGRF3, ADGRG2, ADGRG3, ADGRG6, ADORA1, AGAP1, AGAP4, AGT, AHR, AIDA, AIRE, AKAP11, AKAP12, AKR1C2, AKT3, ALKBH8, ALPG, ALPI, ALPK3, AMBP, AMH, AMIGO2, AMN1, AMY1B, AMY2B, ANGPTL4, ANKRD18A, ANKRD26, ANKRD45, ANO1, ANO2, ANOS1, AP2B1, AP3B2, APEX1, API5, APLF, AQP7, ARFGEF3, ARG2, ARHGAP12, ARHGAP18, ARHGAP22, ARHGAP29, ARHGAP44, ARHGAP8, ARID4A, ARL13B, ARL5B, ARMCX5, ARRDC3, ARRDC4, ARSJ, ARTN, ASAH2, ASAH2B, ASCC3, ASPG, ASPH, ATM, ATP11B, ATP13A3, ATP1A3, ATP2A3, ATP5MF-PTCD1, ATP6V0A4, ATP6V0D1, ATP6V1C2, ATP6V1E2, ATP7B, ATXN1, AZIN2, B4GALNT2, BAG1, BATF3, BAZ1A, BAZ2B, BBS12, BBS7, BBX, BCL2L2, BCL6B, BDKRB2, BDNF, BDP1, BEAN1, BEST1, BIRC3, BIVM-ERCC5, BLACAT1, BLTP1, BLZF1, BMAL2, BMP2, BMS1, BRD10, BRSK1, BRWD1, BRWD3, C11orf86, C12orf76, C16orf96, C1GALT1, C1QTNF6, C1orf167, C2, C21orf58, C3orf52, C4BPA, C4orf36, C5, C5AR2, C9orf72, CA11, CA13, CA9, CAB39, CAB39L, CACNA1B, CACNA1C, CACNA1D, CACNB2, CACNB4, CACNG4, CACNG6, CADM1, CADM4, CAMK1, CAMK2B, CAMK2N1, CAMSAP2, CAPN5, CAPRIN2, CARD14, CARD9, CARMIL2, CASP9, CATSPER1, CBR4, CCDC106, CCDC120, CCDC126, CCDC177, CCDC183, CCDC186, CCDC24, CCDC82, CCDC88A, CCDC92B, CCN1, CCN5, CCNA1, CCNI2, CCP110, CCPG1, CD101, CD2AP, CDC14A, CDC42BPA, CDH1, CDHR2, CDHR4, CDK5R2, CEACAM7, CEBPA, CELF5, CEMIP, CEP120, CEP170, CEP70, CEP85L, CES1, CES2, CES3, CFAP157, CFAP43, CFAP53, CFAP58, CGB7, CHAC1, CHADL, CHD5, CHD9, CHIC1, CHN1, CHRNA10, CHRNA4, CHST11, CHST13, CIBAR1, CILP2, CLCNKA, CLDN1, CLDN4, CLDND1, CLDND2, CLGN, CLK4, CLMN, CLMP, CLSPN, CMTR2, CMYA5, CNTNAP3B, CNTRL, COL13A1, COL18A1, COPZ2, COQ10B, COX6B2, CPED1, CPT1C, CRABP2, CRACDL, CREB3L1, CREB5, CREBRF, CRISPLD2, CRLF2, CSF1R, CSNK1G3, CST2, CTBS, CTRC, CTSS, CUX1, CXCL11, CXCL2, CXCL8, CYBB, CYP1A1, CYRIA, DAAM1, DAB1, DAG1, DBT, DCAF4L1, DCLK1, DCLRE1A, DCP2, DDC, DDHD1, DDIAS, DDIT3, DDR2, DDX54, DDX60, DDX60L, DENND11, DENND2C, DENND4C, DEPDC1, DES, DGKH, DHRS2, DIO3, DIPK1A, DKK1, DLG4, DLX2, DMD, DMGDH, DMTF1, DMXL2, DNAH1, DNAH17, DNAH6, DNAJC10, DNAJC14, DNAJC25-GNG10, DNER, DNMT3L, DOCK10, DOCK11, DOCK3, DPEP1, DPYD, DPYSL4, DRC10, DRC3, DSE, DST, DUSP10, DUSP6, E2F3, EAF2, EBI3, ECM2, EDN2, EEIG1, EFEMP1, EFHC2, EFHD2, EFNA1, EFNB3, EGR1, EGR2, EGR3, EHBP1, EHMT2, EIF1, EIF4E3, EIF5A2, EIF5B, ELK3, ELOVL6, EME2, EMILIN2, ENC1, EPB41L5, EPHA10, EPHB2, EPRS1, ERAS, ERLN, ESS2, ETNK2, ETNPPL, ETS1, ETV1, EXD1, EXPH5, F2RL1, F3, FAAH, FAH, FAM110C, FAM124A, FAM13A, FAM209B, FAM227B, FAM25A, FAM3B, FANCB, FANCM, FBLN7, FBXL13, FBXL4, FBXO10, FBXO16, FBXO48, FCMR, FER, FERMT3, FGD1, FGD4, FGF2, FGF21, FGR, FHAD1, FHIP1B, FIGN, FKBP14, FKBP1B, FKRP, FKTN, FLRT1, FN1, FNDC3A, FNDC3B, FOXI1, FOXM1, FOXN2, FOXN4, FRAS1, FRMD1, FRMD6, FRRS1, FSD1, FST, FUT1, FUT2, FZD3, GABBR1, GAGE1, GAGE12F, GAGE2A, GALNT12, GALNT2, GALNT4, GALNT9, GAREM2, GAS1, GAS7, GBP3, GCGR, GCLC, GCNT4, GCOM1, GDF11, GDF15, GDF9, GDPD1, GDPD5, GFPT1, GJA3, GJB2, GJC1, GJC2, GLIPR2, GLS, GLT8D2, GNA13, GNMT, GOLT1B, GPAT3, GPR158, GPR161, GPR173, GPR34, GPRASP3, GPRC5A, GPRIN2, GPSM3, GPT, GRAMD2A, GRB14, GRM4, GSKIP, GULP1, GVQW3, GYS1, GZMM, H2AC15, H2BC17, H3C10, H3C4, H3C8, H4C14, HACD2, HAP1, HAUS6, HBA1, HBE1, HBEGF, HCAR2, HCAR3, HCFC2, HDAC4, HES2, HEXIM2, HGD, HIF1A, HIPK2, HLTF, HMG20B, HMGA2, HMGN5, HNF4A, HNF4G, HOMER1, HOXB9, HPCAL4, HSD17B1, HSD17B6, HSD3B7, HSH2D, HSPA13, HSPA1B, HSPA1L, HSPA2, HSPA5, HSPA8, HYCC1, HYPK, IBTK, ID2, IFI16, IFI44, IFNL1, IGFBP3, IGSF1, IKZF3, IL11, IL11RA, IL12A, IL17RD, IL17REL, IL1A, IL1RAP, IL1RN, IL20RB, IL24, IL27RA, IL31RA, IL33, IL3RA, IL6, IL6ST, IL7R, INHBE, INTS2, IQCE, IRAK4, IRF7, ITGA1, ITGA2, ITGA2B, ITGAV, ITGB2, ITGB8, ITPR1, ITPR2, JAK2, JCAD, JMJD1C, JMY, JRK, KALRN, KCND1, KCNH3, KCNK6, KCTD7, KDM7A, KDM8, KIAA0586, KIAA1614, KIF26A, KIF3A, KIF5B, KIZ, KLF17, KLHL11, KLHL30, KLHL7, KLRG2, KNDC1, KPNA5, KRABD3, KRT15, KRT8, KTN1, L3MBTL3, LACC1, LAMA1, LAMB1, LAMP3, LARP6, LAT, LAT2, LCA5, LCOR, LCORL, LEFTY1, LGALS8, LGI3, LHX1, LHX3, LIAT1, LIFR, LIMA1, LMAN1, LMBRD2, LMLN, LMTK1, LNPEP, LOXL4, LPCAT2, LRRC32, LRRC49, LRRC56, LRRC75A, LRRC8B, LTC4S, LTN1, LURAP1L, LY6D, LYPD1, LYST, MAB21L4, MAFB, MAL2, MALL, MAML2, MAN1A1, MAN1C1, MAN2A1, MAP1A, MAP1LC3B, MAPK4, MAPK6, MAPK8IP2, MAPRE3, MARCHF4, MARCO, MATN3, MB, MBNL1, MBNL2, MC1R, MCF2L, MCL1, MCMDC2, MCTP1, MDM2, MDM4, MED13, MEOX1, MESP2, METTL14, METTL25, MFGE8, MFSD2A, MICAL2, MINDY2, MKLN1, MKX, MLC1, MMAA, MMP24, MMP28, MORC3, MORN1, MPP7, MPV17L, MRAP2, MRO, MST1, MT4, MTHFR, MUC1, MUC3A, MUC4, MUC5AC, MVB12B, MYBL1, MYLK2, MYO1A, MYO1B, MYO5A, MYSM1, MYZAP, NAA15, NBEA, NEDD1, NEDD4, NEMP2, NEO1, NES, NFATC4, NFE2L3, NIBAN1, NIPA1, NKAIN1, NKX3-1, NLGN3, NOA1, NOL4L, NOTUM, NPL, NPR1, NPY4R, NPY4R2, NR3C2, NR4A2, NR5A2, NRG1, NRG2, NT5E, NTN4, NTSR2, NUCB2, NXNL2, NXPH4, OAS2, OCA2, ODAD2, ODR4, OLFM1, OLFM2, OLFML1, OLR1, OR51B5, OR51E2, OSBPL6, OSGIN1, OTUD6B, OTUD7A, OXTR, P2RY11, P2RY6, P3H2, P4HA1, PAIP2B, PAPPA, PAQR3, PAQR5, PAX9, PCDH1, PCDHA13, PCDHA9, PCDHAC2, PCDHGA6, PCID2, PCYT2, PDE5A, PDP1, PDXP, PELI1, PELI2, PGF, PGM5, PHACTR2, PHF24, PHF7, PHLDA1, PHLDA2, PHYHIP, PIGF, PIK3C2A, PIK3C2B, PIK3CA, PIK3R1, PILRA, PIP4P2, PKD1L2, PKN2, PLCH2, PLCXD2, PLEK2, PLEKHA4, PLIN2, PLK2, PLXND1, PMAIP1, PMF1-BGLAP, PNCK, PNPLA7, PNPLA8, POC5, POLI, POLR1F, POU2AF2, POU2F2, PPAN-P2RY11, PPARG, PPFIA4, PPIG, PPM1E, PPM1K, PPP1R10, PPP1R14C, PPP1R14D, PPP1R18, PPP1R3E, PPP2R3A, PRAP1, PRDM5, PREPL, PRKAA1, PRKD1, PRKG2, PRMT7, PRODH, PROSER1, PRPH, PRR22, PRR5-ARHGAP8, PRRX2, PRSS27, PRSS36, PRSS57, PRTG, PRUNE2, PSCA, PSD3, PSKH1, PSME3, PTBP2, PTDSS2, PTER, PTGS1, PTN, PUM3, PUS7L, PYGM, QSER1, RAB20, RAB36, RAB3IP, RAB7B, RAC2, RADX, RAI14, RALGPS2, RAPGEF3, RAPGEF6, RARB, RARRES2, RASD1, RASGEF1C, RASGRF1, RASSF8, RB1CC1, RBM20, RBM41, RBPJ, RBPMS2, RC3H1, REL, REM2, REPS2, RETREG1, RFX8, RGPD5, RGPD6, RGPD8, RGS17, RGS2, RGS5, RGS9, RHBDD1, RHOV, RIBC2, RICTOR, RIGI, RIMBP3B, RIMKLA, RIMS4, RNF185, RNF208, RNF4, RNFT1, ROBO3, ROCK1, ROCK2, ROR1, RORC, RPAP3, RPRM, RPS6KB1, RPS6KC1, RPUSD1, RRM2B, RSF1, RSPO3, RUNX2, S100A1, S100A3, S100A9, S1PR4, SACS, SAMD11, SAMD12, SAMD15, SAMD9, SAT1, SATB1, SAXO2, SCARF1, SCART1, SCN4A, SCUBE1, SDCBP2, SEC62, SEC63, SEL1L, SEMA6A, SEMA7A, SEPSECS, SERINC1, SERPINA1, SERPINE1, SERPINE2, SERPINF2, SERPING1, SFRP5, SGK3, SGMS2, SGSM1, SGTB, SH2D2A, SH2D3C, SH3BP5, SHC2, SHC3, SHH, SHISA2, SHISA4, SHPRH, SIGLEC1, SIPA1L1, SIRPA, SIX4, SKAP2, SKIL, SKOR1, SLC10A3, SLC10A7, SLC16A2, SLC16A7, SLC16A9, SLC22A13, SLC25A16, SLC25A27, SLC25A30, SLC26A2, SLC29A4, SLC30A4, SLC33A2, SLC38A2, SLC45A3, SLC49A3, SLC4A3, SLC4A5, SLC4A7, SLC51B, SLC5A11, SLC5A3, SLC6A19, SLC6A3, SLC7A11, SLC9A3, SLCO2B1, SLF2, SLFN5, SLX9, SMC1B, SMC6, SMIM45, SMIM5, SMKR1, SNAI3, SNAPC1, SNCG, SNED1, SNRK, SNX10, SOBP, SORBS2, SORT1, SP4, SPATA6, SPATA6L, SPEG, SPIB, SPICE1, SPINK5, SPOPL, SPRED3, SPRY4, SPX, SRGAP2C, SRGAP3, SRRM3, SSC4D, ST14, ST3GAL5, STAB1, STAMBPL1, STC2, STK11, STK38L, STXBP3, STXBP4, STXBP5L, SUCO, SULF1, SUMO3, SUPT20H, SVIP, SYNE1, SYNGR1, SYNM, SYNPO2L, SYPL2, SYT12, SYT17, SYTL1, TAF1A, TAF5, TAS2R3, TAS2R4, TASOR2, TAX1BP1, TBC1D23, TBC1D8B, TBCK, TBX2, TBX3, TBXAS1, TCF12, TCN1, TCP11L2, TCTN2, TEKT3, TENT5B, TERF2IP, TFPI2, TGFA, TGFB1, TGOLN2, THAP9, THBS1, TICAM2, TIGD5, TIPARP, TJP1, TLCD4, TLDC2, TLR4, TM6SF1, TMED5, TMEM121B, TMEM129, TMEM156, TMEM158, TMEM265, TMEM266, TMEM267, TMEM47, TMEM80, TMEM87B, TMOD2, TMPRSS4, TMPRSS5, TMTC2, TNFAIP6, TNFRSF12A, TNFRSF21, TNFSF15, TNNT1, TNNT2, TOGARAM2, TOM1L1, TOMM6, TOP2A, TOX2, TPBGL, TPGS1, TPO, TPPP, TPRN, TRIM15, TRIM2, TRIM29, TRIM31, TRIM40, TRIM54, TRIM56, TRIQK, TRMT13, TRPC1, TRPV3, TSHZ2, TSN, TSPAN8, TST, TTC12, TTC3, TTLL6, TTLL7, TTYH2, TUBA8, TUBG2, TWIST1, TXNIP, UBA6, UBXN2B, UCN, UEVLD, UGCG, UGGT2, ULBP1, UMAD1, UNC13A, UNC5A, UPK3B, USH1C, USO1, USP2, USP27X, USP53, VDR, VGLL4, VIL1, VILL, VIT, VLDLR, VMO1, VPS35L, VPS9D1, VTN, VWCE, WBP2NL, WDFY1, WDHD1, WDR81, WDR97, WFIKKN1, WIPF3, WNK4, WRN, XAGE2, XDH, XKRX, XPOT, XPR1, YPEL2, YPEL4, YPEL5, ZBED1, ZBTB18, ZBTB41, ZBTB45, ZC2HC1A, ZC3H12D, ZC3H13, ZC3H15, ZC3H6, ZDHHC1, ZDHHC11, ZDHHC2, ZDHHC21, ZEB1, ZEB2, ZFP1, ZHX1, ZMAT1, ZMYM2, ZNF146, ZNF169, ZNF25, ZNF260, ZNF280B, ZNF280C, ZNF324, ZNF362, ZNF41, ZNF425, ZNF438, ZNF441, ZNF446, ZNF449, ZNF462, ZNF485, ZNF507, ZNF518A, ZNF554, ZNF558, ZNF581, ZNF585A, ZNF589, ZNF600, ZNF654, ZNF670, ZNF672, ZNF699, ZNF700, ZNF770, ZNF771, ZNF789, ZNF823, ZNF836, ZSWIM5

Column: 41467_2023_41852_MOESM5_ESM.xlsx-Sheet1-Unnamed_1
Caption: (RNA-seq) analysis to characterize the URI-dependent transcriptomic alteration. We found that a total of **1**  Supplementary Data 1
Genes (1184): AAK1, ABCA1, ABCA10, ABCA13, ABCB1, ABLIM3, ABO, ACER3, ACKR3, ACSL5, ACSM3, ACSS1, ACTL8, ADAM10, ADAM22, ADAM9, ADAMTS8, ADAT3, ADGRB2, ADGRF3, ADGRG2, ADGRG3, ADGRG6, ADORA1, AGAP1, AGAP4, AGT, AHR, AIDA, AIRE, AKAP11, AKAP12, AKR1C2, AKT3, ALKBH8, ALPG, ALPI, ALPK3, AMBP, AMH, AMIGO2, AMN1, AMY1B, AMY2B, ANGPTL4, ANKRD18A, ANKRD26, ANKRD45, ANO1, ANO2, ANOS1, AP2B1, AP3B2, APEX1, API5, APLF, AQP7, ARFGEF3, ARG2, ARHGAP12, ARHGAP18, ARHGAP22, ARHGAP29, ARHGAP44, ARHGAP8, ARID4A, ARL13B, ARL5B, ARMCX5, ARRDC3, ARRDC4, ARSJ, ARTN, ASAH2, ASAH2B, ASCC3, ASPG, ASPH, ATM, ATP11B, ATP13A3, ATP1A3, ATP2A3, ATP5MF-PTCD1, ATP6V0A4, ATP6V0D1, ATP6V1C2, ATP6V1E2, ATP7B, ATRIP, ATXN1, AZIN2, B4GALNT2, BAG1, BATF3, BAZ1A, BAZ2B, BBS12, BBS7, BBX, BCL2L2, BCL6B, BDKRB2, BDNF, BDP1, BEAN1, BEST1, BIRC3, BIVM-ERCC5, BLACAT1, BLTP1, BLZF1, BMAL2, BMP2, BMS1, BORCS8-MEF2B, BRD10, BRSK1, BRWD1, BRWD3, BTBD8, C11orf86, C12orf76, C16orf96, C1GALT1, C1QTNF6, C1orf167, C2, C21orf58, C3orf52, C4BPA, C4orf36, C5, C5AR2, C8orf44-SGK3, C9orf72, CA11, CA13, CA9, CAB39, CAB39L, CACNA1B, CACNA1C, CACNA1D, CACNB2, CACNB4, CACNG4, CACNG6, CADM1, CADM4, CAMK1, CAMK2B, CAMK2N1, CAMSAP2, CAPN5, CAPRIN2, CARD14, CARD9, CARMIL2, CASP9, CATSPER1, CBR4, CCDC106, CCDC120, CCDC126, CCDC177, CCDC183, CCDC186, CCDC24, CCDC82, CCDC88A, CCN1, CCN5, CCNA1, CCNI2, CCP110, CCPG1, CD101, CD2AP, CDC14A, CDC42BPA, CDH1, CDHR2, CDHR4, CDK5R2, CEACAM7, CEBPA, CELF5, CEMIP, CEP120, CEP170, CEP70, CEP85L, CES1, CES2, CES3, CFAP157, CFAP43, CFAP53, CFAP58, CGB7, CHAC1, CHADL, CHD5, CHD9, CHIC1, CHN1, CHRNA10, CHRNA4, CHST11, CHST13, CIBAR1, CILP2, CLCNKA, CLDN1, CLDN4, CLDND1, CLDND2, CLGN, CLK4, CLMN, CLMP, CLSPN, CMTR2, CMYA5, CNTNAP3B, CNTRL, COL13A1, COL18A1, COPZ2, COQ10B, COX6B2, CPED1, CPT1C, CRABP2, CRACDL, CREB3L1, CREB5, CREBRF, CRISPLD2, CRLF2, CSF1R, CSNK1G3, CST2, CTBS, CTRC, CTSS, CUX1, CXCL11, CXCL2, CXCL8, CYBB, CYP1A1, CYP2D7, CYRIA, DAAM1, DAB1, DAG1, DBT, DCAF4L1, DCLK1, DCLRE1A, DCP2, DDC, DDHD1, DDIAS, DDIT3, DDR2, DDX54, DDX60, DDX60L, DENND11, DENND2C, DENND4C, DEPDC1, DES, DGKH, DHRS2, DIO3, DIPK1A, DKK1, DLG4, DLX2, DMD, DMGDH, DMTF1, DMXL2, DNAH1, DNAH17, DNAH6, DNAJC10, DNAJC14, DNAJC25-GNG10, DNER, DNMT3L, DOCK10, DOCK11, DOCK3, DPEP1, DPYD, DPYSL4, DRC10, DRC3, DSE, DST, DUSP10, DUSP6, E2F3, EAF2, EBI3, ECM2, EDN2, EEIG1, EFEMP1, EFHC2, EFHD2, EFNA1, EFNB3, EGR1, EGR2, EGR3, EHBP1, EHMT2, EIF1, EIF4E3, EIF5A2, EIF5B, ELFN2, ELK3, ELOVL6, EME2, EMILIN2, ENC1, EPB41L5, EPHA10, EPHB2, EPRS1, ERAS, ERLN, ESS2, ETNK2, ETNPPL, ETS1, ETV1, EXD1, EXPH5, F2RL1, F3, FAAH, FAH, FAM110C, FAM124A, FAM13A, FAM209B, FAM227B, FAM25A, FAM3B, FANCB, FANCM, FBLN7, FBXL13, FBXL4, FBXO10, FBXO16, FBXO48, FCMR, FER, FERMT3, FGD1, FGD4, FGF2, FGF21, FGR, FHAD1, FHIP1B, FIGN, FKBP14, FKBP1B, FKRP, FKTN, FLRT1, FN1, FNDC3A, FNDC3B, FOXI1, FOXM1, FOXN2, FOXN4, FRAS1, FRMD1, FRMD6, FRRS1, FSD1, FST, FUT1, FUT2, FZD3, GABBR1, GAGE1, GAGE12F, GAGE2A, GALNT12, GALNT2, GALNT4, GALNT9, GAREM2, GAS1, GAS7, GBP3, GCGR, GCLC, GCNT4, GCOM1, GDF11, GDF15, GDF9, GDPD1, GDPD5, GFPT1, GJA3, GJB2, GJC1, GJC2, GLIPR2, GLS, GLT8D2, GNA13, GNMT, GOLT1B, GPAT3, GPR158, GPR161, GPR173, GPR34, GPRASP3, GPRC5A, GPRIN2, GPSM3, GPT, GRAMD2A, GRB14, GRM4, GSE1, GSKIP, GULP1, GVQW3, GYS1, GZMM, H2AC15, H2BC17, H3C10, H3C4, H3C8, H4C14, HACD2, HAP1, HAUS6, HBA1, HBE1, HBEGF, HCAR2, HCAR3, HCFC2, HDAC4, HES2, HEXIM2, HGD, HIF1A, HIPK2, HLTF, HMG20B, HMGA2, HMGN5, HNF4A, HNF4G, HOMER1, HOXB9, HPCAL4, HSD17B1, HSD17B6, HSD3B7, HSH2D, HSPA13, HSPA1B, HSPA1L, HSPA2, HSPA5, HSPA8, HYCC1, HYPK, IBTK, ID2, IFI16, IFI44, IFNL1, IGFBP3, IGSF1, IKZF3, IL11, IL11RA, IL12A, IL17RD, IL17REL, IL1A, IL1RAP, IL1RN, IL20RB, IL24, IL27RA, IL31RA, IL33, IL3RA, IL6, IL6ST, IL7R, INHBE, INTS2, IQCE, IRAK4, IRF7, ITGA1, ITGA2, ITGA2B, ITGAV, ITGB2, ITGB8, ITPR1, ITPR2, JAK2, JCAD, JMJD1C, JMY, JRK, KALRN, KCND1, KCNH3, KCNK6, KCTD7, KDM7A, KDM8, KIAA0586, KIAA1614, KIF26A, KIF3A, KIF5B, KIZ, KLF17, KLHL11, KLHL23, KLHL30, KLHL7, KLRG2, KNDC1, KPNA5, KRABD3, KRT15, KRT8, KTN1, L3MBTL3, LACC1, LAMA1, LAMB1, LAMP3, LARP6, LAT, LAT2, LCA5, LCOR, LCORL, LEFTY1, LGALS8, LGI3, LHX1, LHX3, LIAT1, LIFR, LIMA1, LMAN1, LMBRD2, LMLN, LMTK1, LNPEP, LOXL4, LPCAT2, LRRC32, LRRC49, LRRC56, LRRC75A, LRRC8B, LTC4S, LTN1, LURAP1L, LY6D, LYPD1, LYST, MAB21L4, MAFB, MAL2, MALL, MAML2, MAN1A1, MAN1C1, MAN2A1, MAP1A, MAP1LC3B, MAPK4, MAPK6, MAPK8IP2, MAPRE3, MARCHF4, MARCO, MATN3, MB, MBNL1, MBNL2, MC1R, MCF2L, MCL1, MCMDC2, MCTP1, MDM2, MDM4, MED13, MEOX1, MESP2, METTL14, METTL25, MFGE8, MFSD2A, MICAL2, MICOS10-NBL1, MINDY2, MKLN1, MKX, MLC1, MMAA, MMP24, MMP28, MORC3, MORN1, MPP7, MPV17L, MRAP2, MRO, MST1, MT4, MTHFR, MUC1, MUC3A, MUC4, MUC5AC, MVB12B, MYBL1, MYLK2, MYO1A, MYO1B, MYO5A, MYSM1, MYZAP, NAA15, NBEA, NEDD1, NEDD4, NEMP2, NEO1, NES, NFATC4, NFE2L3, NIBAN1, NIPA1, NKAIN1, NKX3-1, NLGN3, NOA1, NOL4L, NOTUM, NPL, NPR1, NPY4R, NPY4R2, NR3C2, NR4A2, NR5A2, NRG1, NRG2, NT5E, NTN4, NTSR2, NUCB2, NXNL2, NXPH4, OAS2, OCA2, ODAD2, ODR4, OLFM1, OLFM2, OLFML1, OLR1, OR51B5, OR51E2, OSBPL6, OSGIN1, OTUD6B, OTUD7A, OXTR, P2RY11, P2RY6, P3H2, P4HA1, PAIP2B, PAPPA, PAQR3, PAQR5, PAX9, PCDH1, PCDHA13, PCDHA9, PCDHAC2, PCDHGA6, PCID2, PCYT2, PDE5A, PDP1, PDXP, PELI1, PELI2, PGF, PGM5, PHACTR2, PHF24, PHF7, PHLDA1, PHLDA2, PHYHIP, PIGF, PIK3C2A, PIK3C2B, PIK3CA, PIK3R1, PILRA, PIP4P2, PKD1L2, PKN2, PLCH2, PLCXD2, PLEK2, PLEKHA4, PLIN2, PLK2, PLXND1, PMAIP1, PMF1-BGLAP, PNCK, PNPLA7, PNPLA8, POC5, POLI, POLR1F, POU2AF2, POU2F2, PPAN-P2RY11, PPARG, PPFIA4, PPIG, PPM1E, PPM1K, PPP1R10, PPP1R14C, PPP1R14D, PPP1R18, PPP1R3E, PPP2R3A, PRAP1, PRDM5, PREPL, PRKAA1, PRKD1, PRKG2, PRMT7, PROSER1, PRPH, PRR22, PRR5-ARHGAP8, PRRX2, PRSS27, PRSS36, PRSS57, PRTG, PRUNE2, PSCA, PSD3, PSKH1, PSME3, PTBP2, PTDSS2, PTER, PTGS1, PTN, PUM3, PUS7L, PYGM, QSER1, RAB20, RAB36, RAB3IP, RAB7B, RABL6, RAC2, RADX, RAI14, RALGPS2, RAPGEF3, RAPGEF6, RARB, RARRES2, RASD1, RASGEF1C, RASGRF1, RASSF8, RB1CC1, RBM20, RBM41, RBPJ, RBPMS2, RC3H1, REL, REM2, REPS2, RETREG1, RFX8, RGPD5, RGPD6, RGPD8, RGS17, RGS2, RGS5, RGS9, RHBDD1, RHOV, RIBC2, RICTOR, RIGI, RIMBP3B, RIMKLA, RIMS4, RNF185, RNF208, RNF4, RNFT1, ROBO3, ROCK1, ROCK2, ROR1, RORC, RPAP3, RPRM, RPS6KB1, RPS6KC1, RPUSD1, RRM2, RRM2B, RSF1, RSPO3, RUNX2, S100A1, S100A3, S100A9, S1PR4, SACS, SAMD11, SAMD12, SAMD15, SAMD9, SAT1, SATB1, SAXO2, SCARF1, SCART1, SCN4A, SCUBE1, SDCBP2, SEC62, SEC63, SEL1L, SEMA6A, SEMA7A, SEPSECS, SERINC1, SERPINA1, SERPINE1, SERPINE2, SERPINF2, SERPING1, SFRP5, SGK3, SGMS2, SGSM1, SGTB, SH2D2A, SH2D3C, SH3BP5, SHC2, SHC3, SHH, SHISA2, SHISA4, SHPRH, SIGLEC1, SIPA1L1, SIRPA, SIX4, SKAP2, SKIL, SKOR1, SLC10A3, SLC10A7, SLC16A2, SLC16A7, SLC16A9, SLC22A13, SLC25A16, SLC25A27, SLC25A30, SLC26A2, SLC29A4, SLC30A4, SLC33A2, SLC38A2, SLC45A3, SLC49A3, SLC4A3, SLC4A5, SLC4A7, SLC51B, SLC5A11, SLC5A3, SLC6A19, SLC6A3, SLC7A11, SLC9A3, SLCO2B1, SLF2, SLFN5, SLX9, SMC1B, SMC6, SMIM45, SMIM5, SMKR1, SNAI3, SNAPC1, SNCG, SNED1, SNRK, SNX10, SOBP, SORBS2, SORT1, SP4, SPATA6, SPATA6L, SPEG, SPIB, SPICE1, SPINK5, SPOPL, SPRED3, SPRY4, SPX, SRGAP2C, SRGAP3, SRRM3, SSC4D, ST14, ST3GAL5, STAB1, STAMBPL1, STC2, STK11, STK38L, STXBP3, STXBP4, STXBP5L, SUCO, SULF1, SUMO3, SUPT20H, SVIP, SYNE1, SYNGR1, SYNM, SYNPO2L, SYPL2, SYT12, SYT17, SYTL1, TAF1A, TAF5, TAS2R14, TAS2R3, TAS2R4, TASOR2, TAX1BP1, TBC1D23, TBC1D8B, TBCK, TBX2, TBX3, TBXAS1, TCF12, TCN1, TCP11L2, TCTN2, TEKT3, TENT5B, TERF2IP, TFPI2, TGFA, TGFB1, TGOLN2, THAP9, THBS1, TICAM2, TIGD5, TIPARP, TJP1, TLCD4, TLDC2, TLR4, TM6SF1, TMED5, TMEM121B, TMEM129, TMEM156, TMEM158, TMEM265, TMEM266, TMEM267, TMEM47, TMEM80, TMEM87B, TMOD2, TMPRSS4, TMPRSS5, TMTC2, TNFAIP6, TNFRSF12A, TNFRSF21, TNFSF15, TNNT1, TNNT2, TOGARAM2, TOM1L1, TOMM6, TOP2A, TOX2, TPBGL, TPGS1, TPO, TPPP, TPRN, TRIM15, TRIM2, TRIM29, TRIM31, TRIM40, TRIM54, TRIM56, TRIQK, TRMT13, TRPC1, TRPV3, TSHZ2, TSN, TSPAN8, TST, TTC12, TTC3, TTLL6, TTLL7, TTYH2, TUBA8, TUBG2, TWIST1, TXNIP, UBA6, UBXN2B, UCN, UEVLD, UGCG, UGGT2, ULBP1, UMAD1, UNC13A, UNC5A, UPK3B, USH1C, USO1, USP2, USP27X, USP53, VDR, VGLL4, VIL1, VILL, VIT, VLDLR, VMO1, VPS35L, VPS9D1, VTN, VWCE, WBP2NL, WDFY1, WDHD1, WDR81, WDR97, WFIKKN1, WIPF3, WNK4, WRN, XAGE2, XDH, XKRX, XPOT, XPR1, YPEL2, YPEL4, YPEL5, ZBED1, ZBTB18, ZBTB41, ZBTB45, ZC2HC1A, ZC3H12D, ZC3H13, ZC3H15, ZC3H6, ZDHHC1, ZDHHC11, ZDHHC2, ZDHHC21, ZEB1, ZEB2, ZFP1, ZHX1, ZMAT1, ZMYM2, ZNF146, ZNF169, ZNF25, ZNF260, ZNF280B, ZNF280C, ZNF324, ZNF362, ZNF41, ZNF425, ZNF438, ZNF441, ZNF446, ZNF449, ZNF462, ZNF485, ZNF507, ZNF518A, ZNF554, ZNF558, ZNF581, ZNF585A, ZNF589, ZNF600, ZNF654, ZNF670, ZNF672, ZNF699, ZNF700, ZNF770, ZNF771, ZNF789, ZNF823, ZNF836, ZSWIM5

Column: 41467_2023_41852_MOESM12_ESM.xlsx-Sheet1-Supplementary_Table_8_The_list_of_primers_and_oligos
Caption: Total RNA was isolated from cells using TRIzol Reagent (ThermoFisher, 15596-01**8**)  Supplementary Data 8
Genes (35): ACACA, ACLY, AGPAT1, AGPAT2, AGPAT3, AGPAT4, AGPAT5, CDKN1A, DGAT1, DGAT2, ELOVL1, ELOVL2, ELOVL3, ELOVL4, ELOVL5, ELOVL6, ELOVL7, FADS2, FASN, FBXW7, GADD45A, GPAM, GPAT2, GPAT3, GPAT4, LPIN1, LPIN2, LPIN3, MDM2, RRM2B, SCD, SREBF1, TNFRSF10B, TP53, URI1
